Paper: PMC9421542
Gene lists read by software from the paper's tables and supplementary files (Rummagene). Names were converted to human gene symbols, whatever the organism studied; row order is not kept.

Column: mmc1.docx-0-MORPHOLOGICAL_DATA_ON_BOTH_SPINAL_CORD_BRAIN_5
Caption: Supplementary data 1
Genes (7): TCN1, C2, C7, C6, C5, C3, C4A
